Paper: PMC12808711
Gene lists read by software from the paper's tables and supplementary files (Rummagene). Names were converted to human gene symbols, whatever the organism studied; row order is not kept.

Column: 41419_2025_Article_8255.nxml-Table_1-Molecules
Genes (19): XIAP, RNF168, UBE2M, HUWE1, RAD18, NAE1, TRIM40, RNF111, FBXO11, UCHL3, TRAT1, NEDD8, FBXO4, UBE2F, SMURF1, RBX1, COPS8, BIRC2, USP21
